Gene lists read by software from the paper's tables and supplementary files (Rummagene). Names were converted to human gene symbols, whatever the organism studied; row order is not kept.

Genes (12): ARG1 ASL ASS1 BCAT1 BCAT2 BCKDHA BCKDHB CPS1 DBT GAPDH GLS OTC
Column: mmc1.docx-1-Target_genes
Caption: Multimedia component 1

Paper: PMC8521175
